Gene lists read by software from the paper's tables and supplementary files (Rummagene). Names were converted to human gene symbols, whatever the organism studied; row order is not kept.

Genes (140): ADAMTS8, ADH1B, AGER, AGTR2, AKAP12, AKR1B10, AKR1C4, AKR7A3, ALOX15, ANXA10, APOBEC2, APOBEC3H, ATP13A4, B4GALNT2, BARX1, BCAS1, BTNL9, C1QL2, CA3, CA4, CCDC17, CD22, CDH17, CDHR4, CFAP157, CFAP73, CGA, CH25H, CIBAR2, CLDN8, CLGN, CNMD, CPLX2, CPS1, CYP24A1, CYP2A6, DEFB1, DES, DKK1, DPEP2, DUSP4, ECRG4, EPS8L3, ERVMER34-1, F5, FABP4, FDCSP, FGA, FGB, FGF19, FGL1, FST, FSTL4, GABRE, GDF10, GGTLC1, GJB3, GLB1L3, GNG4, GNLY, GPIHBP1, GPR35, HAVCR1, HOPX, IGF2BP1, IGFBP1, IL1R2, IL22RA1, INHA, INMT, INSL4, ITLN1, KRT16, KRT17, KRT6A, KYNU, LAMA3, LGI3, LRRC36, LRRK2, LYPD3, MCEMP1, MFAP5, MS4A1, MS4A15, MUC13, MUC5AC, MUC5B, MYEOV, NPW, OGN, PARP15, PCSK1, PI3, PKP2, POPDC3, PPP2R2C, PRG4, RASGRF1, RASGRP2, RHOV, S100P, SACK1A, SCG2, SCGB1A1, SCGB3A1, SDCBP2, SERPINB3, SERPINB4, SERPINB5, SERPIND1, SFTPC, SLC15A1, SLC16A14, SLC46A2, SMOC1, SPINK13, SPMIP6, SPOCK1, SUSD2, SYT13, TCF21, TCN1, TESC, TFF1, TFF2, TM4SF5, TMEM100, TMEM130, TNFSF11, TNNI2, TNS4, TSPAN8, UCK2, UPK1B, UPK3B, VEGFD, VIL1, ZAP70, ZMAT1
Column: acd-33-371-s002.xlsx-riskDiff-gene

Paper: PMC8912967
